Paper: PMC9845287 (part 1 of 3)
Source: Rummagene, which extracts columns of genes from supplementary tables. Genes are given as human symbols even where the study used another organism, and not in the table's order.

Column: Table2.XLSX-Table_S2_DMP_5xfoldchange-Unnamed_8
Caption: Click here for additional data file
Genes (72): LRATD1, NRG1, HS3ST2, ANO1, PTCHD4, EPB41L3, LDLRAP1, HEPACAM, FIGN, NKX6-2, GHR, FAT1, FOXI2, ARHGEF10, PRKD1, RASSF10, MT1M, LYPD6, HOXD13, DCLK1, GUCY1B1, ROBO2, HOXD9, ATOH1, PAX1, GALNTL6, FBN2, ZNF471, SLC49A3, ENTREP2, IRS2, METTL24, PDZRN3, BTBD3, NLGN1, DPYSL3, GRM6, NCAM2, GBX2, ISM1, TNK1, PDGFRL, MACROD2, DPYS, SLC32A1, LURAP1L, RASEF, HOXD11, PDZRN4, GJD2, GRIK5, LCE3C, UNC5D, SCGB3A1, FLRT2, CDH2, MAGI2, ZNF608, LAMA1, SHANK2, MTNR1A, DPP6, WRAP73, MICU3, DPYSL4, HOXD8, ZNF841, PTGS2, CLMP, LRP1B, ZFP2, DCDC2C

Column: Table2.XLSX-Table_S2_DMP_5xfoldchange-Unnamed_46
Caption: Click here for additional data file
Genes (125): ISL1, GBX2, ENTREP2, LCE3C, GRIK5, PAX1, PWWP2B, DEUP1, ISM1, PDE11A, LRATD1, VWDE, DCLK1, KCNK2, NETO1, WRAP73, ZNF608, GJD2, ATOH1, TMEM98, ADGRA3, SLC32A1, MAGI2, TTC23, SEMA3C, PRG2, ARHGEF10, CCDC149, GALNTL6, MICU3, SLC6A2, CLEC14A, LDLRAP1, ST6GAL2, IRS2, MPDZ, CLMP, PDZRN4, ROBO2, UNC5D, DGKG, FLRT2, GRM6, ZFP2, GABRG3, PTPRS, DPYSL4, BASP1, ZSCAN18, MACROD2, ZNF841, SVEP1, FOXI2, GNAI1, FAT1, DCDC2C, PDGFRL, MIPOL1, SLC49A3, ZNF471, DPYS, PDZRN3, ERG, CYYR1, HEPACAM, TANC1, HS3ST2, DKK2, PTGFR, PAM, PREX2, LURAP1L, SERTM1, EPHA5, NRG1, MT1M, RNF180, TMTC1, ANO1, LRIG3, FIGN, LAMA1, PTCHD4, FHL2, HOXD11, EPB41L3, MYO3A, LRP1B, TRHDE, MTNR1A, RARA, NLGN1, RASEF, NKX6-2, DPYSL3, DLK1, MYO10, NKAIN3, TJP1, ATP5MC2, PTGS2, METTL24, SCGB3A1, GUCY1B1, PRRX1, FAM3B, HOXD13, SHANK2, NCAM2, HOXD8, NPTX2, HOXD9, DPP6, KDR, BTBD3, TNK1, PRKG2, PRKD1, LYPD6, GHR, LUZP2, CDH2, CHST8, FBN2, RASSF10

Column: Table2.XLSX-Table_S6_DMPs_Black_Americans-Unnamed_46
Caption: Click here for additional data file
Genes (2105): PHC3, CAMTA1, CACNA1H, NEK5, PLEK2, MDGA2, ANKS1A, CUEDC2, MFSD11, GSX1, ANO1, TDRD7, P2RX1, CNTRL, SLC17A5, ITSN2, DCTPP1, ARHGAP12, BATF, APBB1, MAP6, CAMK2A, FMN1, NSMCE2, OTUD7A, ABHD2, C4orf17, SIRPA, NT5C2, CHST8, EGR3, DMXL2, HPN, SNX21, CACHD1, NDNF, PSG3, PPFIBP2, ZNF385B, SCUBE1, TSPAN5, LTBP1, CREB3L1, ZNF606, C2CD5, PIK3R5, CMC1, PTPRG, FRMD4B, CSTPP1, STAT4, COLEC12, NFIX, GABRG3, SUSD4, ARFIP1, PLCE1, TREML1, MAGI1, PCNA, C10orf67, SPG7, CACNG8, IL2RA, TOMM5, PAX2, AFAP1L1, ASB18, OTUD6B, MAL, RNASEL, BPIFB1, PRKCE, PFN4, CDC20, CFAP107, NCOR2, CCDC149, FOXK1, NAA50, KCNH2, HSPG2, G2E3, NPFFR1, PPP3CA, RTN4RL1, MAP7, E2F1, ZNF44, SNAPC4, GRID1, CYYR1, WRAP73, TRAPPC9, FOXK2, SNX18, GALNT15, CPE, GRM6, MFSD6, SAMSN1, MCTP1, PHACTR2, CCNA1, ERN2, ZDHHC19, NCBP3, PDCL, SPATC1, ARHGEF4, DRD4, CNBD1, EPB41, SLC35F1, ZSCAN18, DYNC1LI2, SEL1L, CDH23, AGAP1, COL15A1, ZSCAN1, NALCN, TAFA5, HSCB, CNKSR3, ATP6V0E2, SCN3A, LTB4R, G3BP2, PHACTR3, NR2E1, NEUROD4, ZNF462, FGF12, HLA-DMA, RMI2, SLC37A1, SLU7, HIPK2, SEMA3B, SEMA6A, LIFR, SH2D5, LYG1, ZBTB17, TTF1, CDK18, TRPV6, PGAM2, RNF43, TBC1D16, ANKRD23, JPH2, ARID1B, WASHC3, AOPEP, PACS1, ATG13, MACF1, KCNJ16, RHOQ, BMP7, NGEF, RGS3, DCTN1, ZNF236, PCSK2, ADAMTS2, POU2F1, ZDHHC1, HOOK2, MYH9, KRT14, PRR15L, TNK1, DENND1A, LIN7A, CTSF, CARS1, GPR19, TSPAN33, TNR, SLCO3A1, PRDM6, CNTROB, SLX9, CLGN, CAB39, BCO1, HMCN2, CTNNA1, NOTCH4, NRBF2, LEF1, IL1RAP, GNG7, SETBP1, TH, CELF4, ITIH1, WWC1, ZFHX4, ZNF667, KANK1, ITGB1, EBF1, TMPRSS12, CLINT1, MAP4, GRIK1, MAP3K19, DPYS, EYA3, PREX2, ZNF652, ALPG, DOCK9, VKORC1, STRA6, MMP20, SMURF1, WDR72, FDXACB1, KRT79, NOCT, TSBP1, SCN4B, PAFAH2, PRKDC, KDM3B, PIEZO1, ERBB4, ZNF471, PBX1, SMCO4, CSGALNACT1, CHI3L1, FAF2, DSCAM, KRTAP13-1, IFT140, ALDH3B1, MNAT1, SYNPO, FAM171A1, HPX, CBFA2T2, TIAM1, CTDSPL2, FES, KCNAB1, CLRN3, OLFM2, CLCN1, ZBTB20, MIPOL1, DNAJC12, RBP4, ADAM32, HRC, CCR2, HAS1, CEP112, MYNN, TLN2, UBE2Q2, PADI6, SNCAIP, FNIP2, CORO2B, KLHL29, BAG1, GOLPH3, C10orf90, MR1, CYB561, KIAA0513, ADAP1, PRKACB, INSC, ID3, YWHAQ, LZTFL1, RAB42, TFAP2C, COX4I2, PPP1R9A, TNIK, FZD8, ARHGAP26, RBP5, YPEL2, CSMD2, MYOCD, FYB2, BAX, C1orf162, NUFIP2, CYFIP1, KCNC1, PLEKHD1, C2, IDE, PIMREG, NCF4, MTCL1, PPP2CB, ILDR2, OR6K2, WDR33, IL17RC, HAT1, AQP2, PRR15, AKAP5, SVOP, CCL16, KRT15, SLC32A1, NR1I3, LARP4, CMTM4, CYBRD1, DEFB132, PFKP, GAB4, TNFRSF1A, TSPAN14, GORAB, LCLAT1, TTLL8, AKR1C4, RAPGEF1, GGACT, KIF1B, DRC3, PTAFR, CCDC3, MATR3, APBB2, NRXN1, NUP210L, SPATA13, TAP1, RAPGEF4, COL27A1, MZB1, EEF1A1, CIMAP2, NTM, ZFR, ITPR3, CACNA1B, FADS6, BTBD9, ERC2, MED15, RILPL2, USP7, MAML3, MRPS21, ARB2A, ATP8B4, UBASH3B, BAZ2B, KCNN3, POR, C22orf42, PCP4L1, TAS2R40, AIFM3, SLC6A1, COL6A3, TNKS2, ITGB5, HEG1, BIK, TCN2, SLX4IP, KCNQ4, ZNF589, SIGIRR, TMEM178B, ADGRB1, OR10G3, LMO1, RPS19BP1, MAPK15, PRMT8, KLK11, HIC1, APCDD1L, KCNK3, UQCR11, AMOTL1, FEZF1, KCNK12, MGMT, SAMD13, TRIM29, NINL, HIVEP3, PRLR, GDF6, P2RX7, LRRC8C, BCAS4, FXYD7, EYA2, ADTRP, ZMYM4, TNFAIP3, STAB2, SC5D, HS6ST3, FANCC, TRANK1, TTC7A, ING2, PAX6, RREB1, TATDN2, SLC30A8, METTL8, LCN10, STPG4, ITPR2, SIM2, MIP, RAI14, IL16, SIAH1, SPINT3, ZBTB16, TCL1A, ERCC6, PMP22, FAP, PARVB, ARHGEF10L, IL21R, LRRC8D, MRPL16, SLC45A4, PASK, ZEB1, RBM39, ROPN1, SRI, SPRED2, NAV3, ATF3, THOC5, E2F3, PGPEP1, MATN2, GSPT1, SEMA5B, SPINT2, ASIC1, USP44, ZEB2, DAB2IP, TICRR, MAD1L1, TUBGCP2, SHC2, ECRG4, IL32, TMEM144, KCNMA1, SYT2, MAP3K7CL, TNIP3, RTN4, CRAMP1, INPP5A, RASL12, SMTNL2, JADE1, RD3, ANXA13, CCDC6, DDAH1, SRGN, RANBP3, SHANK3, RANBP10, CAMKMT, ARSG, TOR1AIP1, HES2, MORN4, GALNT9, CD1E, CLXN, CLEC12A, ANXA11, SH2D3C, FGR, SNTA1, BTG3, DBF4B, EDN3, IMPG2, FAM228A, IL11RA, KIF5B, RAB7A, C1orf21, NDUFC2, ZIC4, HCFC2, ATP10B, RAB14, WNK2, PTPRU, EFNA3, NTN4, RAB44, ZSWIM7, GREB1L, FGGY, SOAT1, SPMIP8, CYP11B2, RASSF8, OTOA, PPT1, ENTREP2, GALNT1, ZNF608, PPP2R2C, CNTFR, AMDHD1, GALNT2, SLC25A31, TDRD9, TEAD4, SLCO1B3, CIITA, SOBP, LRRN1, LYRM4, PCNX2, OSBPL6, OSBPL5, STMN4, IGDCC4, ACMSD, TRAPPC14, KCNS3, INHBB, MTCL2, ZNF624, UGT8, SOX5, TEAD1, MFAP3L, WWC2, FAT4, ZNF483, GRP, GNL1, PEBP4, RAB32, OGFOD3, VPS13B, CFDP1, LAMC1, SMIM21, PDE4C, GJB2, TRAPPC10, CMIP, TCF4, HEMGN, GALNTL6, PNISR, TMEM177, TERB1, TEX2, PLA2G2D, TYROBP, ADRA1D, MYH10, ANKRD6, TCF7L1, NR1H4, CCDC196, STK40, ITIH2, DENND2B, GET4, FAM219B, CYLC2, FAR1, PRR5, CCSER1, RNF115, FGFR4, CUBN, ADAM11, PRCC, KLF9, LINGO1, RCL1, SUSD3, MAML2, SDSL, CNTN4, FOXG1, PDS5A, ACSL1, GPR137B, NCOA6, LIMCH1, CTDSPL, SLC7A5, MARK3, RALGPS2, RGS7, CTIF, EPS8, NOXO1, APOC3, DIP2B, KCTD1, SYPL2, GCSAM, TAGLN3, IGSF11, SLC6A3, PECR, RBFOX3, ATG16L1, RCC2, CIROZ, SLC12A7, CNOT10, CBX5, WDR54, GALNT10, AEBP1, SERPINA1, TANGO6, EIF4G1, IL1R1, PEX5L, MCTP2, YEATS2, SMOC1, ACACA, RHOF, HS3ST1, FERMT1, SDCCAG8, ETV4, BMF, DESI1, MAML1, TRERF1, SLC2A9, ANKRD34A, TNRC6B, KLHL26, PSG9, MED13L, BTBD1, LRRC71, OR51B5, NCEH1, TINCR, DHX34, CALCR, ABLIM3, HERC2, FAT3, CHRNA3, PTPRF, ANKRD66, PIEZO2, MAD2L2, P3H1, RTKN2, EBF4, TENM3, PHRF1, ZNF496, ZNRF1, VPS13D, DHX36, TMEM119, TMEM121, OGDHL, DPP6, SCN3B, TMEM266, HFE, TYK2, TRPV3, HRG, DNASE1, EBF2, CRP, C18orf63, CDH16, LRRC25, STX12, ADAMTS9, PRKAG2, ORC1, ELAPOR1, SMG6, SLC6A7, TENT5A, NECAB2, CCDC82, PDZRN4, GNB5, TMC1, NADK, CXADR, SLC60A1, SCRT2, PARD3, FAM24B, CD1C, CDC14A, SRGAP1, DRC10, RYBP, STX7, IL34, CEACAM18, IL15RA, GATA4, CASS4, MNDA, TRAK1, NR1H3, PTX4, GRIA4, LDB3, PPM1F, TRABD2B, ARHGAP32, P4HB, SERPINB1, COL22A1, EPHB3, SHISA6, ADCY8, KIAA1958, PRDM16, MROH5, DNAH7, CNGA3, CTBP1, PTBP1, EYA4, PDE1A, GNRHR, GNG12, SECISBP2L, HID1, EHD1, ARRDC4, CARD14, MGAM, EIF4E3, DOP1B, H1-0, CEACAM5, ALAS1, COL12A1, SP9, CDHR1, EID2, ADPGK, ADGRB2, KLF13, FTSJ3, ID4, NINJ2, IGF1R, CLPSL2, NIT2, SMAD1, HS1BP3, TBX15, GRIN2A, SLC30A3, NOD2, SHLD1, PRPSAP1, AP1S3, MIER3, PIK3C3, PYHIN1, SERPINI2, NRG3, RPS15, CLASP1, TBX6, STX1A, MSRA, NDUFS2, MAGI2, SLC6A11, ZBTB9, RAB28, PDSS2, TSHR, CPEB1, ZNF423, DNAH10, PPP2R5C, EHF, GBE1, TF, CSGALNACT2, ACSS3, GSE1, LTBP2, ADGRV1, SRRT, RHD, GDI2, NACC2, ITGAE, PTPRQ, PAX5, ATP6V0A1, RTN2, TXNRD1, CHST2, YAP1, DIPK1A, GALNS, ZAP70, KCNQ1, DMBX1, TENM2, ELK3, PKIB, TGM4, LRMDA, KRT85, PRPF6, SPINT1, HCAR1, ERC1, TNFSF14, CALN1, PLCL1, ADD2, SARNP, CAP2, POU2F2, ARL8B, SLC8A2, CDK2AP1, EXOC2, LEKR1, SEC31B, DRC8, ADAM7, TMEM131, PPP2R2A, ASCL4, TJP2, IPO9, DBH, RBMS3, KIRREL3, DNAH9, SAFB, HSPA4, CCDC33, KYNU, MSC, HAL, LYST, ZNF385A, ABCA1, TRIM16, TFCP2L1, CHCHD3, SERPINA10, UNC5CL, VPS25, MME, PLEKHG5, GALNT14, EFCAB5, GAS7, CSPP1, HECTD4, DCPS, H6PD, NPB, ZFPM2, FRMPD2, GRIK5, ST8SIA1, RGS22, LYN, OTOG, SAMD4A, PODN, GREB1, CADPS2, OR56A1, SP6, DMPK, CFTR, ZFP2, BBC3, SPEG, TCEA2, CACNA2D4, PSMB8, AQP3, UST, SDK1, LMBR1L, MAP4K3, PATJ, SAMTOR, EPB41L1, SPIN1, SATB2, KMT2C, CHST14, RAI1, DIS3L2, SRP68, PFKFB2, ZSWIM4, ZCCHC8, HOXC12, LNX1, CCL2, RRAGD, SLC25A18, TFAP2A, SH3RF2, UGP2, IGFBPL1, DLGAP2, CYP4X1, RAMP3, ARID5B, ELF2, MAP3K4, MDGA1, RFX6, TRIP11, ZPBP2, FKBP6, TMEM139, ARPP21, ZNF507, LRIG3, CTSZ, MPPED1, THEMIS2, SPAAR, GAREM2, PWWP2B, RAB21, OR56A5, COL20A1, ADARB2, NRG2, SPACA3, KREMEN1, RIMS2, ALKAL2, RPL7, MTERF1, TOLLIP, DDO, NID2, PACSIN1, SERTM1, RBFOX1, ZIC1, CCDC88A, CLDN14, DCBLD2, SF3B2, LCP1, MITF, FBN2, AQP5, MEGF6, PRDM2, PLXND1, AGBL4, MLKL, TRPV4, STAMBP, TMEM91, SLC22A17, EXT1, AARS1, SSTR5, RABGAP1L, AZIN2, AKAP7, SGPP1, PSEN2, NKX6-2, ITGA11, BCL2, RAB37, ZNF609, DGKG, LPP, REM1, DUSP22, ASTN2, PKNOX2, DEFB121, UNC5C, SUGP2, FBXO17, DIAPH3, FLRT2, RNPS1, FADS2, SCUBE2, USP31, H3-3B, CCNY, PTPN9, GRAMD1A, TUBA3E, SPOCK1, ATG4C, MAPKBP1, CDK14, ATP11A, ITPK1, CRB2, TRPM1, WWTR1, IQGAP2, PARD6G, ARHGAP39, FRMD5, CTNNA2, MYLK, TRAF3IP2, CDH1, AZGP1, PLXDC1, MYRIP, BBS1, NXN, ADHFE1, PTPRO, SIK2, SCGB1D1, NR5A2, PIWIL4, ST8SIA2, PHTF1, MEIS2, RAB3GAP1, NAALADL2, SORCS2, CCND3, PTGES, DNAJB2, WNT6, OVOL2, MYO5B, IMPA2, GLYATL3, PRICKLE2, NRXN3, SPATA16, MBNL1, KIAA1549, STAU2, ARHGAP23, COL5A3, CD244, CRYL1, INSM2, KCTD10, MAT1A, TAOK3, COL11A1, AIG1, FUT1, HES7, FOXP1, RAB5B, SH2B3, ZNF710, ADCY2, ZCCHC24, SLITRK5, TMEM259, PPM1H, LYPD1, UNC5D, FAM193B, CRX, FMNL2, CLDN9, NPAS2, DEFB118, VAV2, ZNF155, CMTM6, ZDHHC14, PITHD1, ZNF516, HMBS, ZNF362, BAHCC1, SLC10A5, CHAF1A, KAZN, CPNE8, PREX1, WDSUB1, DKK3, COQ2, SIRPB2, EVL, TMEM98, KRR1, NFAM1, ZBP1, FGF1, ITPR1, ARSB, ADAMTS13, CNTN1, GOT1, NCKAP5L, MMP17, PIWIL2, PDGFRB, GIT2, KCND3, ZNF135, CDH22, NIBAN2, LRRK1, AQP1, CSAD, LIMK2, CASP3, EPHX1, SALL2, LTN1, SERPINA4, PAX9, MACROH2A1, ALDH3B2, MANBAL, SLC38A9, EDNRB, ZBTB32, NTRK3, HDAC4, GTF2F2, SCRN1, DKK2, NOX4, ABHD16A, PTHLH, GALNT7, NDUFAF6, DLL3, OSR2, ZMIZ1, TCF7L2, CCDC9, TMEM182, IGFN1, TANC1, FLT4, TRIM67, CCDC88C, CMKLR1, PRKN, DHRS12, FRY, CIT, MALRD1, VDR, CFAP65, MIA2, LFNG, ATXN7L1, CASP14, HPS3, MCM7, ANKRD26, CELF6, TRUB1, TEX26, CALM2, RNF144A, ATPAF1, KCNK1, CLCC1, MED27, ACOX2, TRIM31, KCNV1, RASAL1, WDFY4, RSPO4, OTULIN, ANGPT4, CDH2, SLC9A2, NCAPD2, CTBP2, SUGCT, WIPI2, HLA-DOA, ARHGAP22, FNBP1, SLC8A1, ROBO3, DGKI, RXRA, TENM4, FGF19, NCALD, EPS15L1, BTBD3, KIAA0319L, ITPRID1, TARBP1, IRAG1, P2RY2, LGALS4, ELAVL3, OCLN, JCAD, PKHD1, RYR1, FABP6, LRP5, CPA4, ADSS1, TLR4, PAPSS1, CCN6, MRTFA, RNF4, HECW2, SLC49A4, DONSON, MACROD1, CPNE7, TTBK1, ATOH8, ARL11, FOLR2, VMO1, SASH1, SLIT3, PTPN1, ARHGAP18, FHOD3, OPCML, TMEM131L, ACVR1B, CLNK, IKZF3, RGMA, GABRB3, PAG1, TTC7B, IFFO2, MOG, VAPB, HNF4A, ATP6V0D2, THUMPD2, HPSE2, PLIN4, PROCA1, HYDIN, KCMF1, SIM1, KCNAB3, BIN2, ATOH1, ANKS1B, ST3GAL3, CCDC81, UBE3C, STK17B, STIM1, TRABD, ADAM19, SORBS2, CCDC88B, NUP160, EED, FER, EXTL1, PRKCB, SLC24A3, STX6, CPAMD8, CEMIP, CHD8, FOXI2, SERPINA5, SLC6A13, PPP5C, ANP32A, MAPT, FASLG, DOCK3, PRUNE2, CARD18, COL9A1, TMEM132E, TEX30, INO80C, IL17RD, CCNB1IP1, SLIT1, SLC71A2, SYCN, MAL2, SPECC1, HEXB, ESRRG, UPF1, AAK1, IL25, ST6GAL1, DOK5, MYO3B, IGSF21, NIN, GARNL3, ECT2L, PDLIM7, GPR39, COX4I1, RPS6KL1, SYNM, PCSK9, FGFR2, FOXN4, MYO1B, KIF6, MALSU1, GET1, ZNF335, GP5, HEATR5B, TSPAN9, KIAA0753, EIF3B, INTS9, XKR5, LOC728743, KDM4B, MC2R, CCDC85C, FBLN2, FOXN3, ZNF783, EIF2B5, MAEL, WDR49, CFAP299, SORCS1, PPP1CA, SPTLC2, SH3TC1, PPP1R37, CR1, AGL, RIN3, EPHA6, DYNC1LI1, MAP3K20, CLSTN2, KCNH5, AZU1, OR1B1, PTPRS, NSMCE1, MPND, ARPC1B, CUL2, CADPS, TTC6, FAM184B, CPLX1, PRRX1, PAK4, ANKUB1, KIAA0930, LGI3, AKIRIN2, KLK4, GNG2, BMP2, LIMS1, SLC17A9, ZNF337, MAPK8IP3, EHMT1, VOPP1, SWAP70, DUSP3, DYSF, RGS20, GRHL2, PPM1J, RASD2, ME2, EPX, ADK, ARHGEF10, DDR2, PSD2, SNX29, LRBA, POT1, NXPE3, SPSB4, MMP2, KIF26A, CHLSN, ZFP36, HRH2, ETV6, CTTN, DPP10, EDNRA, PRMT2, GSAP, MGA, ECPAS, ETS1, RASA3, KANSL1L, PIK3R1, ZNF77, SLC44A5, LPIN1, SLC6A17, ANKRD13D, BIRC2, DNAJC6, PCNX1, UBXN11, IRF8, PPP4R4, GRIN3B, TIPE3, TPTEP2-CSNK1E, RGS12, WDR25, TNS3, SYT7, MBD4, ADGRG7, ANXA10, KCNQ5, LTC4S, FIS1, PPP1CC, RADIL, TFDP1, PTPRJ, GLIPR2, GPBP1L1, DLEC1, DNER, EXOC4, RERE, RAD9A, ACTN4, RALGPS1, CHD5, CNP, CEACAM7, TNK2, CUEDC1, HDAC7, STOML3, HIVEP1, NKX3-1, GRM2, PSD3, THBS4, AMHR2, ANXA5, NAPSA, PROP1, LPAR1, MAP4K2, PRAG1, SYT1, F10, ITK, HSPA12A, MCC, PEPD, IL24, PLK3, KDM2B, BACH1, LIN28A, SPI1, AMPD3, GOLGA3, PLXNC1, CLVS1, CHD7, SPOPL, GHRHR, STAB1, CHRNA4, FBXO22, EPHA10, PFN2, HAVCR1, ADGRA1, TTC5, PIP5K1B, FBLN1, EIF4G3, BABAM2, TMEM154, TPST1, CYRIB, CREB3L2, KCNJ3, AHSG, ENG, ZNF610, INS-IGF2, CHST1, CDK5RAP2, PTPN14, PDGFC, CBFA2T3, DNAH17, DEFA4, ZNF124, PPEF2, LGALS14, BAIAP2, FOXH1, PLA2G2A, DIPK2A, LYPD6, LCE3C, INMT, KIAA1549L, FSTL4, CASZ1, LY6K, SLC16A14, SLC38A4, SP5, OR10K2, KRT23, PDE6B, ENOX1, FOXP4, KCTD19, OTOP3, UTRN, TUFT1, C1orf159, SIPA1L1, PRDM15, AADAT, WFIKKN2, SEC63, NHLH2, AKAP13, ABR, SERPING1, CNTNAP1, TNXB, ESCO1, LCTL, ZFP36L2, TAL1, SS18, XKR8, FGF14, PIAS1, NKAIN2, GLI2, FAM13A, OLFM3, PDZRN3, SHANK2, PPP2R5E, ZNF503, TIMMDC1, VCPIP1, RALB, PALD1, TUB, SEMA3C, SLC25A26, ARHGEF7, CYP8B1, CHAMP1, SLC29A1, RIPK4, ERCC1, TM4SF20, NME8, MRPL23, SCARB2, HSD17B2, RETREG1, DYNLL2, TMEM190, ADCY4, MEF2A, SHF, PHLPP1, RCVRN, TOX, MRAP2, GAB2, CDH26, ECHDC1, TMEM100, TMEM216, SCN9A, UBR4, IPCEF1, USP49, GABBR2, PGK2, ZNF792, NRDE2, CACNA1E, KMO, ART4, CFAP300, IGSF22, PLEKHA7, FAM53B, COTL1, EBF3, VWA8, MCF2L, RUNX3, TMEM130, LSAMP, MFSD1, ATP11B, FCHSD2, TRAF4, FYN, WDR45B, CHMP4C, EDIL3, SDK2, CHD2, DCDC2C, CAB39L, VEPH1, FBXL18, SCN5A, DCTN2, MRC2, CUL3, OXSR1, ASPH, PAQR5, ATP5MJ, UNC79, CYRIA, ENTPD1, FAN1, SLC33A1, SRRM3, ATP1A4, IL18, ZBTB47, SPIDR, PAX7, FAM194C, MINAR2, IRS2, INTS7, SOCS1, MYBPC3, KLF7, FXYD3, KCNAB2, PIWIL3, EXOSC9, RSAD2, CHST3, MYBPC1, KIF18B, LGR4, CDH4, SPEM2, CEP170, TRIM7, LAMB4, GPR65, THSD4, RAB1A, MUC20, PADI2, DHRS4L2, MYB, KCNIP1, ANKRD33B, DLX3, SLC38A3, EGFL7, ANKRD34C, GPRC5D, UTP11, JARID2, RPS6KA2, UPF2, DCUN1D4, SERPINA9, MCM2, C16orf96, MUC4, PDE4D, NOS1, SND1, KIFC3, PIK3AP1, PDZD8, CELF2, HOXB13, MACROD2, CYREN, KRTDAP, GAMT, PLPPR4, DAB1, PPRC1, TREML2, PID1, FAM107B, DNAJB6, KCNC2, TRIM71, PHACTR4, PRIM2, SEMA4B, ITM2C, ASIC2, GRIP1, KDM1A, PDGFB, PGBD1, NAV2, KCNJ1, CMYA5, CRACDL, PPARG, ARRDC5, ZNF407, AKNA, DUSP6, CPPED1, UNC93A, ZNRF2, PHF21B, LIME1, GNAQ, SHISAL2A, TMEM53, EVI5, TEF, MECOM, CNOT2, EPS8L3, DST, TAS1R2, CDK6, RALGAPA2, PABPC4L, DDX10, CEP83, RNF220, PRR16, MYL3, RAD50, SYBU, NXNL2, GPR160, NPR3, BAIAP3, IGF2BP3, ADAMTS7, TJAP1, NIPSNAP1, PUM1, LGI1, YLPM1, EFNA5, B4GALNT3, TMEM51, IGFBP3, WNK4, PLXNB1, PCMTD1, NPEPL1, POM121, DDR1, OTUD4, CEACAM6, TRHDE, PLCL2, DOCK10, BCL11A, GRIK4, TRNT1, SVEP1, COLEC11, SBF1, CREB5, ABCB11, TBL1XR1, DENND2A, DNAJB9, L3MBTL4, CACNA1C, DIP2C, PDGFRA, BLTP3A, LONRF2, ASXL1, ZNF512B, CD82, SCMH1, ZMYND11, GRAMD2A, MTMR12, TSPEAR, SLC35F3, SNX19, GPX6, GATB, CD34, MEGF11, ALPL, MAP1B, GNA12, HERC3, CRYGN, PPIL2, DAW1, CRYM, NCMAP, GALNT18, AJAP1, CUX1, PCED1B, BCR, PPARGC1A, NEK9, AFAP1L2, CACNB4, AGBL5, NLRC5, DDX20, GRM4, C1QA, DOK3, TBC1D14, OPTN, BANP, CCR5, ETF1, CRTC1, CSNK2A1, TGFB2, ASCC1, POLN, PYCR2, IGF2BP2, CDKN2A, CLDN19, RBM24, SCARF1, SLC17A7, TLCD5, TMEM156, CABCOCO1, CHST11, NR6A1, PMEPA1, DCAF8, SYNE1, SIGLEC15, ABLIM1, CCBE1, ITGA8, ACTN2, PCDH7, ABI3BP, PAPLN, TMEM115, UTP6, NSMAF, AP1B1, TEX22, PPFIA2, MVB12B, ADNP, EXT2, NFIA, CHRNB4, INSM1, NRXN2, VDAC3, RNF39, SHROOM3, DUSP10, SESTD1, CAMSAP3, KALRN, GPT2, WNT16, GUCY1A2, CMTR2, RIMBP2, USP34, DSE, GPC5, APOBR, KRT27, C22orf31, KIAA1217, CFAP251, LRRC2, STT3B, LRRFIP2, MEOX2, CTNND1, SEPHS1, SHPRH, PLEKHG3, FTO, AOC2, MGAT1, GPR162, TRIO, TCF12, EHD3, GIPC1, ATP2B2, CDH18, DPP4, TIMP2, GCC1, UBE2E1, SLC6A6, PKD1L1, DHRS9, LMO2, PLEKHS1, OSBPL1A, CREG1, SETD1B, MRPL33, NOL4, SHB, COL16A1, TTC39A, RPTOR, TYMS, PRSS23, INTS13, KCNK9, MSI2, DAGLB, MLLT3, YIPF1, ACOT11, GATA5, HTRA1, DTNB, PALMD, KY, RUNX1, TSGA10, GRB10, KRT5, CACNA1A, PADI1, SYCP2L, GPX3, LRRC52, ADCYAP1R1, MATN3, MLIP, RHBDL3, ZSCAN2, A2ML1, PSD4, COL5A1, RARA, NOS1AP, MYO5C, SRP54, PCBD1, EXOC3L4, ANKRD9, XYLT1, ZNF488, RND3, OR6X1, COL28A1, TNS1, SFMBT2, WFDC6, NLRP6, MSX1, STAT5B, PDE4DIP, DSG1, ZZEF1, KLHL11, COLGALT2, LRFN1, DAPK1, AGAP3, NTF3, ZNF835, GDA, RFWD3, ALDH5A1, PSMA1, BDNF, ARHGAP24, RBFOX2, RNF13, TSPO, SYNGAP1, MYT1L, NFATC3, COP1, SYNPR, ADCY6, BMP3, CACNA1D, TECPR2, SLC30A2, PAXBP1, TDRD5, PI4K2A, RACGAP1, KRT71, NEURL1, DCAF4L2, KCNG1, ARHGEF28, COL11A2, RNF216, SLC22A8, HMGA2, SLFN13, ZBTB38, ELL, SH2D4B, SBF2, PRIMA1, GAS1, ARHGAP15, PRPSAP2, ALPK2, FAXC, GPC6, MGAM2, PCSK6, LPCAT1, WWOX, ADRA1A, CLDN11, SLC6A20

Column: fgene-13-1058817.nxml--Overlapping_genes
Caption: possible associations with cytokine receptor interactions, adherens junction regulation, chemokine signaling, and axonal guidance (**Table 8**)  Top 10 differentially methylated regions (DMR) associated with dimethyl fumarate treatmentPARVBRAB34WBP1LTAGLN3PARVGDOK3SLC11A2GPR146CLUCLASP2
Genes (10): CLU, TAGLN3, DOK3, PARVG, RAB34, PARVB, WBP1L, GPR146, CLASP2, SLC11A2

Column: Table1.XLSX-Table_S13_IMSGC_overlap-Unnamed_2
Caption: Click here for additional data file
Genes (13): C19orf44, ADCY3, ELMO1, HIF3A, NLRC5, AHI1, SP140, LBH, DEXI, GALC, ZNF746, RMI2, ZBTB38

Column: Table1.XLSX-Table_S13_IMSGC_overlap-Unnamed_8
Caption: Click here for additional data file
Genes (37): GALC, AFF1, LPP, STAT3, FOXP1, AHI1, LBH, EPS15L1, ATXN1, BACH2, ZNF746, NDNF, GDPD3, CDK2AP1, DIPK1A, ETS1, NLRC5, CLEC16A, PLXNC1, PUS10, TM9SF2, PRR5L, LIMK2, INTS8, ELMO1, ZMIZ1, RMI2, DLEU7, HIF3A, SP110, ADCY3, MYB, AK4, JAK1, L3MBTL3, EVI5, ZBTB38

Column: Table1.XLSX-Table_S15_DMR_all_CpG-Unnamed_8
Caption: Click here for additional data file
Genes (8): WBP1L, CTSZ, RAB34, SFRP2, ARID5B, CLU, CDK2AP1, BAZ2B

Column: Table1.XLSX-Table_S16_mQTL_intersect_DMR-Unnamed_46
Caption: Click here for additional data file
Genes (10): RABGAP1, WBP1L, CLU, CDK2AP1, CTSZ, CYP17A1, SFRP2, ARID5B, RAB34, BAZ2B

Column: Table1.XLSX-Table_S17_mQTL_diff_DMR-Unnamed_46
Caption: Click here for additional data file
Genes (9): SFRP2, RABGAP1, RAB34, WBP1L, CDK2AP1, CTSZ, CLU, BAZ2B, ARID5B
